Paper: PMC10708934
Gene lists read by software from the paper's tables and supplementary files (Rummagene). Names were converted to human gene symbols, whatever the organism studied; row order is not kept.

Column: noad121_suppl_supplementary_tables.xlsx-Table_S2-Unnamed_6
Caption: sequencing was performed using the UCSF500 NGS Panel as previously described (gene list in **Supplementary Table S23**)  Click here for additional data file
Genes (8): ERBB2, SMARCB1, NF2, SOX10, LZTR1, PRKAR1A, SETD2, TP53

Column: noad121_suppl_supplementary_tables.xlsx-Table_S19-Unnamed_1
Caption: sequencing was performed using the UCSF500 NGS Panel as previously described (gene list in **Supplementary Table S23**)  Click here for additional data file
Genes (20): DGKI, KIF1A, TFCP2L1, UNC80, ZNF385B, GRIN2A, SULT1B1, FRMPD1, NEBL, KDR, CNR1, CHRM2, GABRB1, SFRP4, TM4SF4, CHODL, TMPRSS15, C2CD4A, CD96, SLC35F1

Column: noad121_suppl_supplementary_tables.xlsx-Table_S19-Unnamed_3
Caption: sequencing was performed using the UCSF500 NGS Panel as previously described (gene list in **Supplementary Table S23**)  Click here for additional data file
Genes (6): PLXNA4, CPM, FGB, CD74, TSHZ2, SATB1

Column: noad121_suppl_supplementary_tables.xlsx-Table_S19-Unnamed_4
Caption: sequencing was performed using the UCSF500 NGS Panel as previously described (gene list in **Supplementary Table S23**)  Click here for additional data file
Genes (67): PLCB1, CRMP1, TLR4, DKK2, ADAP1, FRMPD4, GPM6B, ERVMER34-1, C5orf46, DNAH11, PDE1C, FBXL16, SHISA2, NPAS3, B3GALT2, ANKRD30B, SLAMF7, DAB1, BMP3, P2RY1, FABP7, OPRD1, ADRA2A, SLCO1A2, CTNND2, SH3TC2, LUZP2, RXFP1, SPNS2, TLL1, ZNF578, B3GALT1, LRRC4, SOX10, FST, PLEKHG1, DOCK3, UPK3B, ZNF560, IL1RN, LHX4, KRT34, FLRT3, GLDC, OXTR, RHOJ, DIO2, UGT8, FGD4, LRRC2, NXPH2, DRD2, TPPP, IRX2, FAM184B, AQP5, IGFBP1, SLC35F3, ADRB1, TRMT9B, HS3ST1, BMPER, SBSPON, EPDR1, SCN3A, TBX20, TGFA

Column: noad121_suppl_supplementary_tables.xlsx-Table_S19-Unnamed_5
Caption: sequencing was performed using the UCSF500 NGS Panel as previously described (gene list in **Supplementary Table S23**)  Click here for additional data file
Genes (5): CIITA, LGR5, HTR7, CPA3, MYPN

Column: noad121_suppl_supplementary_tables.xlsx-Table_S19-Unnamed_6
Caption: sequencing was performed using the UCSF500 NGS Panel as previously described (gene list in **Supplementary Table S23**)  Click here for additional data file
Genes (72): ACCS, CDC42EP5, SATB2, PTPRE, TMCC3, CSGALNACT1, GAS7, PDE10A, VWA5A, EVI2A, NETO1, B3GNT5, MCF2L2, TNFAIP6, VAT1L, MEIS1, FOXF2, IFITM1, REPS2, CARD11, TP53I11, LHX2, PKNOX2, ADORA1, EVI2B, TOX2, GPRC5C, ISL2, RFX8, SLFN12, SNAP25, SLC22A3, IGSF10, CSF2, LAMA4, HS3ST3A1, CFI, IQGAP2, QNG1, KCNAB1, HCLS1, GATA2, NLGN1, MTUS1, LONRF2, STEAP2, LRRC15, NCAM1, FAIM2, CXCL12, PIK3CG, NUDT7, MMP1, NLRP2, TMEM98, ADAMTS9, PRDM1, LAMA1, SLFN13, SLFN11, MGMT, IL7R, CLEC2B, GSAP, NPAS2, GYPC, FOSB, COL9A3, SORL1, HSPB8, SALL1, ABCB1

Column: noad121_suppl_supplementary_tables.xlsx-Table_S23-Unnamed_1
Caption: sequencing was performed using the UCSF500 NGS Panel as previously described (gene list in **Supplementary Table S23**)  Click here for additional data file
Genes (72): MYBL1, FGFR2, NTRK3, SS18, EGFR, PAX8, NTRK1, NR4A3, TFE3, TFEB, BEND2, CLDN18, DNAJB1, TMPRSS2, MAP3K8, MN1, PLAG1, BRCA1, TERT, RSPO2, FOXO1, RUNX1, GFI1, ETV6, ATF1, USP6, KMT2A, BRCA2, TP53, MSH2, PRKCA, ROS1, NRG1, MYC, WWTR1, FUS, RET, SNCAIP, HTRA1, ALK, NTRK2, FGFR1, FOS, OGA, YWHAE, TTYH1, ZFTA, JAZF1, BRAF, FOXR2, NUTM1, JAK2, MET, DDIT3, FGFR3, ETV3, NCOA2, PRKACA, RAF1, PDGFRB, EWSR1, RSPO3, CRLF2, YAP1, MYB, GFI1B, FOSB, CBFB, RELA, PDGFB, CIC, STAT6

Column: noad121_suppl_supplementary_tables.xlsx-Table_S24-Unnamed_1
Caption: sequencing was performed using the UCSF500 NGS Panel as previously described (gene list in **Supplementary Table S23**)  Click here for additional data file
Genes (28): KIT, TMPRSS2, NOTCH2, BCR, BRCA1, BRAF, ETV5, FGFR2, ETV4, RAF1, BRD4, ROS1, RET, FGFR3, MYB, MYC, ALK, EGFR, MSH2, RARA, BCL2, ETV6, BRCA2, PDGFRA, ETV1, NTRK1, FGFR1, NTRK2
